Paper: PMC8255894
Source: Rummagene, which extracts columns of genes from supplementary tables. Genes are given as human symbols even where the study used another organism, and not in the table's order.

Column: ajas-20-0384.nxml--Target_gene
Caption: repeated thrice per sample. The sequence and production length of primers are presented in **Table 2**  Sequence of primers for real-time polymerase chain reactionNrf2GPX1Keap1HO1NQO1GCLMGCLCGAPDH
Genes (5): GAPDH GCLC GCLM GPX1 NQO1
